Source: Rummagene, which extracts columns of genes from supplementary tables. Genes are given as human symbols even where the study used another organism, and not in the table's order.

Genes (710): AGPAT1, ADCY5, PRPS2, EPHX1, NANP, ENTPD6, GLUD1, GMPR2, RRM2B, AMT, ODC1, CYP3A5, CYP2C8, CA6, PRODH, UROS, ALDH6A1, CHDH, UCK2, ANPEP, NNMT, ALDH7A1, POLR3GL, ACSM1, LYPLA1, CES1, PIP5K1B, ALDH1A1, CKMT1A, POLR3H, HK3, PDE7B, HAL, POLR2C, TPH1, UAP1, PDE1B, AGPAT4, HCCS, UGT1A10, POLA2, GLUD2, SCLY, MTHFD1, SEPHS2, ENPP1, CD38, MINPP1, OXCT1, ME3, INPP4B, ALDOB, ACACB, PCCB, HPRT1, PYCR1, PGM1, INPP5E, MTMR2, PIK3C2A, TRDMT1, MAOA, NUDT2, FECH, UPRT, UGT8, PRDX6, MTAP, GSTP1, IPPK, PRIM1, BLVRA, NAT1, ALDH4A1, LAP3, ISYNA1, NAGK, POLA1, DNMT1, AGMAT, PIK3CD, MBOAT2, AMY1C, GOT2, ACOX3, AKR1C3, NEU1, GCLM, FADS2, PFKM, QPRT, GAL3ST1, SULT2B1, HK2, UCKL1, OPLAH, CMAS, GAMT, G6PC2, CA8, NPL, GCAT, SULT1A2, PDE11A, POLR2A, DNMT3B, HK1, ADCY4, SPTLC2, GALK2, MPI, POLR3D, TPI1, GAD2, PDE6B, POLR2G, BST1, NADK, GCDH, ADSS1, ENTPD2, CKB, CYP2J2, PLCG2, PKLR, COMT, AMD1, ADI1, CYP1A1, AK5, SUCLG2, CAD, SRM, NME7, UGDH, ACSL6, DUT, DGKB, MCEE, POLD4, GPD1, SUOX, ACYP2, GBE1, PEMT, PTGES2, CPT2, CHST12, MTR, POLR2H, UGT2B10, SORD, PDE1C, OGDHL, ARG2, UGT2B7, DTYMK, ENPP6, FLAD1, GUK1, BPNT1, AGPAT3, FMO2, METTL2B, LTC4S, CDS1, GSTA4, POLE2, KHK, ENTPD5, UPP1, POLD3, TXNRD2, PDHB, DGKI, NAGS, COX15, PDHA1, GPX4, FMO3, PCK1, NUDT5, GSTA1, ADH4, CPT1A, ALDOA, GPX1, DCTD, ITPK1, GUCY1A2, NNT, ACADL, SYNJ1, AGL, KMO, POLR2K, PLD1, PSAT1, ADH1C, GART, ACP5, CYP4F2, GAA, DHRS3, METTL6, FMO5, POLR1B, SHMT2, SGPL1, AMY1A, PLA2G2A, CA13, SUCLG1, PAFAH1B2, PGM2L1, PLA2G6, UGT2B28, DGAT2, APRT, GPT2, PNPLA4, SPTLC1, ADH1A, DHODH, PFKFB2, PISD, TYRP1, INPPL1, ACSL4, TYR, FTH1, SUCLA2, ALDH5A1, MAOB, ADH1B, CYB5R1, NME2, GALC, GSR, PIK3CG, TPO, B4GALT6, ADCY8, ADH5, B4GALT1, CA5A, SRR, PDE8B, OXCT2, ALOX15B, CA14, TK2, PDE3A, GPAM, POLR2B, PLCB2, ACADSB, CHKB, ACP1, PIP5K1A, PTGDS, GFUS, AMDHD1, SDS, NEU4, DNMT3A, PLCD3, ACSM3, NT5E, NME3, ATIC, ACSS2, ACAT1, PLA2G2D, POLR3C, POLR1E, CS, AMDHD2, PDE5A, GOT1, HEXA, ALDH2, SPHK1, PDE9A, CYP26A1, SMS, HADHB, CHKA, IMPA1, PCYT2, MTHFD2, MDH2, CBR3, AFMID, NT5C1B, CA12, PFAS, GFPT1, ACAA1, PTDSS2, POLR2J, ME1, PFKFB1, POLR3B, AK2, DPYD, ACMSD, LDHA, GLB1, MDH1, FBP1, AKR1B10, INPP5B, ALOX12B, UPB1, POLR2L, GSTM3, GLUL, OGDH, CA2, ACADVL, AHCY, SMPD1, INPP4A, DGKD, GSTA2, ADCY2, LYPLA2, DHRS4L2, POLR2D, GPT, CKMT2, POLR1D, NMNAT1, CKM, MGLL, SGPP1, CYP2U1, PFKP, LPL, GLDC, CYP1A2, LDHC, HDC, SHMT1, PLCD1, ADCY9, ALDH1A3, HIBCH, ARSA, ACSS1, MMAB, DEGS1, ENPP3, ACADS, NMNAT3, FBP2, ACY3, RRM1, AMY2B, MGAM, IDH2, GALT, AOX1, NT5M, GYS1, AHCYL1, GPX3, POLR3G, GUSB, ENTPD1, GLO1, POLR2I, PLCD4, LPGAT1, MAT1A, SULT1A3, PIK3C3, PDE4B, GSS, G6PC1, GAD1, RDH16, PGS1, AGPAT2, CYP4F3, GNPDA2, ALDH1B1, PIP5K1C, ALAD, AK1, ALDH9A1, ALDH1A2, DLD, IL4I1, PC, GBA3, ASAH1, GRHPR, AADAT, TXNRD1, CYB5R3, POLE, CA5B, POLR2J3, BAAT, ACSL3, UGT2B17, CKMT1B, SULT1A4, ITPKA, PYGL, AOC3, RDH12, PFKL, NT5C, ADK, LCAT, GGT1, PGM2, GPX7, POLR1H, SGPP2, MAT2B, CAT, DDO, EHHADH, PLCE1, NME1, LRAT, OAT, PDHA2, LIPC, CPT1C, CEL, NIT2, CDA, PDE8A, ETNK2, PHPT1, HMBS, ACO2, PLA2G4A, ASL, HAGH, B4GALT2, NT5C2, LCMT2, POLR3F, PCCA, RDH5, L2HGDH, PDE2A, DPYS, MAT2A, PAFAH2, PIK3CB, ACOX1, PSPH, PTEN, FMO4, MARS2, DGKG, PCK2, TDO2, CYP2S1, CBS, ACP2, UROD, ALDOC, GSTM1, GSTZ1, HYI, GSTK1, OCRL, GNPDA1, NPR2, CA4, AGPS, NME1-NME2, PLD2, SULT1A1, ACY1, CYP26B1, PLA2G12A, FPGT, ALDH3A2, KYNU, DCT, SPHK2, P4HA1, CERK, TBXAS1, TK1, CDIPT, PPOX, UGT2A3, ALDH18A1, DGKA, ACHE, TXNDC12, GPI, UGT1A6, AK3, PHGDH, MTHFD1L, PTGS1, HEMK1, DHRS4, CTH, PLCB1, MTHFD2L, PNLIPRP2, NME5, BLVRB, ADSL, ADCY7, RFK, IDH1, GSTM2, MTMR6, DCK, AMPD1, ENTPD4, PTGES, PAPSS2, AKR1A1, GLS, SYNJ2, PLCG1, GBA1, PIPOX, CANT1, GMPPB, P4HA2, PIK3C2B, GATM, PLA2G7, MTMR1, ABAT, EPHX2, CPS1, ECHS1, MGST3, ADSS2, AMPD3, WARS2, COX10, SMPD2, PAPSS1, ADCY3, GNE, PGM3, PLA2G10, CNDP1, ADCY6, ALAS2, PDE1A, ASPA, ENTPD3, TPMT, HADHA, DGUOK, CA9, ALDH3B2, GPD2, GMPR, DHRS9, INPP5A, IMPDH1, AGXT, UXS1, PLA2G5, PYCR2, EPRS1, ALOX5, AKR1B1, NMNAT2, GFPT2, PTGIS, HAO1, PDE3B, AKR1C2, PLCB4, GALE, GSTM5, ETNK1, GSTM4, ASNS, CHAT, CES2, UCK1, POLR3A, POLR2F, POLR1A, GALK1, HMGCL, SEPHS1, HMOX1, GCLC, PAFAH1B3, PDE4D, LCMT1, NADSYN1, PDE6D, MGST2, LDHB, CSAD, HMGCS1, POLR1C, SMPD3, HAGHL, GNPAT, GK2, POLD1, ENPP2, GPD1L, RDH10, GLYCTK, IMPA2, GSTO2, ADCY1, INMT, NANS, ITPKB, POLE4, POLR2J2, PAICS, PIK3CA, XDH, DGKQ, CBR1, DHDH, ALDH3B1, IMPDH2, CDS2, AMY1B, PTGS2, GLA, GMPS, WARS1, AACS, GNPNAT1, PRPS1, RDH8, MIF, SAT2, ACSL5, FHIT, GSTT2, NME6, POLR3K, UGCG, G6PD, ALDH3A1, UGP2, POLE3, ACACA, PGD, PFKFB3, RRM2, ACADM, CYP2E1, UGT2B11, ACO1, PLA2G4B, PMM1, ADA, GSTO1, ACYP1, ITPA, NUDT9, CYP1B1, TYMS, LTA4H, PAFAH1B1, PTDSS1, CYP4A22, HNMT, PPAT, FMO1, PYGB, POLD2, HEXB, MLYCD, ACAT2, PNPT1, GPX5, BHMT, ACAA2, UMPS, PMM2, MPST, ACP6, CPT1B, FAH, ME2, PDE7A, NME4, PFKFB4, CDO1, GMPPA, GK, PDE10A, RENBP, TH, CTPS2, ALAS1, MGST1, AKR1C1
Column: Table_2.XLSX-tcga_uniCox-ID
Caption: univariate Cox regression, 207 MRGs associated with OS were identified in TCGA training cohort (**Supplementary Table 2**)  Click here for additional data file

Paper: PMC7509113
